Source: Rummagene, which extracts columns of genes from supplementary tables. Genes are given as human symbols even where the study used another organism, and not in the table's order.

Genes (44): AFF2, ANK2, AUTS2, BAZ2B, BRSK2, CACNA1C, CHD2, CHD3, CHD7, CIC, CREBBP, CTCF, CTNNB1, DHCR7, DLG4, DSCAM, EBF3, FMR1, KDM3B, KMT2C, MECP2, MED13L, MEIS2, MYT1L, NBEA, PHF3, PTEN, RERE, RFX3, RIMS1, SCN1A, SHANK2, SLC9A6, SON, SYNGAP1, TAOK1, TLK2, TRIO, TRIP12, TSC1, UBE3A, VPS13B, WAC, ZNF462
Column: spectrum02438-21_supp_5_seq14.xlsx-S4_1-Unnamed_2

Genes (44): AFF2, ANK2, AUTS2, BAZ2B, BRSK2, CACNA1C, CHD2, CHD3, CHD7, CIC, CREBBP, CTCF, CTNNB1, DHCR7, DLG4, DSCAM, EBF3, FMR1, KDM3B, KMT2C, MECP2, MED13L, MEIS2, MYT1L, NBEA, PHF3, PTEN, RERE, RFX3, RIMS1, SCN1A, SHANK2, SLC9A6, SOS1, SYNGAP1, TAOK1, TLK2, TRIO, TRIP12, TSC1, UBE3A, VPS13B, WAC, ZNF462
Column: spectrum02438-21_supp_5_seq14.xlsx-S4_1-Unnamed_4

Genes (26): ANK2, ARHGEF9, ARID1B, ASH1L, BAZ2B, BRSK2, CACNA1C, CASK, CDKL5, CHD3, CHD7, CIC, GRIN2B, IQSEC2, KANSL1, KMT2C, MECP2, NBEA, NSD1, PHF3, RIMS1, SCN1A, TLK2, TSC1, TSHZ3, ZNF462
Column: spectrum02438-21_supp_5_seq14.xlsx-S4_2-Unnamed_2; spectrum02438-21_supp_5_seq14.xlsx-S4_2-Unnamed_4

Genes (17): AFF2, ANK2, ARHGEF9, BAZ2B, CACNA1C, CASK, DLG4, DSCAM, KCNB1, MED13L, RERE, RIMS1, SCN1A, SHANK2, SYNGAP1, TRIO, TSHZ3
Column: spectrum02438-21_supp_5_seq14.xlsx-S4_3-Unnamed_2; spectrum02438-21_supp_5_seq14.xlsx-S4_3-Unnamed_4

Genes (10): ANK2, ASH1L, CIC, CREBBP, DHCR7, IQSEC2, KMT2A, KMT2C, PTEN, SYNGAP1
Column: spectrum02438-21_supp_5_seq14.xlsx-S4_4-Unnamed_2; spectrum02438-21_supp_5_seq14.xlsx-S4_4-Unnamed_4

Genes (52): AFF2, ANK2, ARHGEF9, ARID1B, ASXL3, ATRX, BAZ2B, BRSK2, CACNA1C, CASK, CDKL5, CHD2, CHD7, CIC, CREBBP, CTCF, CTNNB1, DLG4, DSCAM, EBF3, FMR1, GRIN2B, HNRNPH2, IQSEC2, KCNB1, KDM3B, KMT2C, MECP2, MED13L, MEIS2, MYT1L, NBEA, NSD1, PPP2R5D, PSMD12, PTPN11, RERE, RFX3, RIMS1, SCN1A, SHANK2, SLC9A6, SON, SPAST, SRCAP, SYNGAP1, TLK2, TRIO, TRIP12, TSC1, TSHZ3, ZNF462
Column: spectrum02438-21_supp_5_seq14.xlsx-S4_5-Unnamed_2

Genes (52): AFF2, ANK2, ARHGEF9, ARID1B, ASXL3, ATRX, BAZ2B, BRSK2, CACNA1C, CASK, CDKL5, CHD2, CHD7, CIC, CREBBP, CTCF, CTNNB1, DLG4, DSCAM, EBF3, FMR1, GRIN2B, HNRNPH2, IQSEC2, KCNB1, KDM3B, KMT2C, MECP2, MED13L, MEIS2, MYT1L, NBEA, NSD1, PPP2R5D, PSMD12, PTPN11, RERE, RFX3, RIMS1, SCN1A, SHANK2, SLC9A6, SOS1, SPAST, SRCAP, SYNGAP1, TLK2, TRIO, TRIP12, TSC1, TSHZ3, ZNF462
Column: spectrum02438-21_supp_5_seq14.xlsx-S4_5-Unnamed_4

Paper: PMC9045319
